Gene lists read by software from the paper's tables and supplementary files (Rummagene). Names were converted to human gene symbols, whatever the organism studied; row order is not kept.

Genes (9): ADRA1B, CALY, CHRM2, CHRM4, DDR1, GABRB1, GABRB2, GRIN3B, TOP2B
Column: bbad474.nxml--Target_Name
Caption: relationship pairs, and the top 10 highest scoring potential DTI results are presented in **Table 5**  The prediction and validation of novel (potential) DTIsCHRM2ADRA1BTOP2BGABRB2DDR1GRIN3BCHRM4CALYGABRB1

Paper: PMC10749791
